Source: Rummagene, which extracts columns of genes from supplementary tables. Genes are given as human symbols even where the study used another organism, and not in the table's order.

Genes (2025): AAAS, AAMP, AARS1, AARS2, AASDHPPT, AATF, ABCB10, ABCB7, ABCE1, ABCF1, ABCG1, ABHD11, ABHD17A, ABT1, ACD, ACIN1, ACOT12, ACTB, ACTL6A, ACTR10, ACTR1A, ACTR1B, ACTR2, ACTR3, ACTR6, ACTR8, ADAT2, ADAT3, ADRM1, ADSL, AFG2A, AFG2B, AFG3L2, AGAP5, AGAP6, AHCTF1, AHCY, AIFM1, AIRIM, AK6, AKIRIN2, ALDOA, ALG1, ALG11, ALG13, ALG14, ALG2, ALYREF, ANAPC1, ANAPC10, ANAPC11, ANAPC13, ANAPC15, ANAPC2, ANAPC4, ANAPC5, ANKLE2, ANKRD11, ANKRD36B, ANKRD49, ANKS6, ANLN, AP2M1, AP2S1, AQP7, AQR, ARCN1, ARF4, ARFRP1, ARGFX, ARGLU1, ARHGAP11B, ARID3A, ARIH1, ARL2, ARL4D, ARMC6, ARMC7, ARPC2, ARPC3, ARPC4, ASF1B, ATF4, ATL2, ATP1A1, ATP2A2, ATP6AP1, ATP6AP2, ATP6V0B, ATP6V0C, ATP6V0D1, ATP6V1A, ATP6V1B2, ATP6V1C1, ATP6V1D, ATP6V1E1, ATP6V1F, ATP6V1G1, ATP6V1H, ATR, ATRIP, AURKA, AURKAIP1, AURKB, BANF1, BANP, BAP1, BARD1, BBLN, BCAR1, BCAS2, BCL2L1, BCLAF1, BCS1L, BDP1, BET1, BIRC5, BMS1, BNIP1, BOP1, BORA, BPTF, BRCA1, BRCA2, BRD4, BRD8, BRF1, BRF2, BRIP1, BRIX1, BRK1, BTF3, BTF3L4, BUB1, BUB1B, BUB3, BUD13, BUD31, BYSL, C16orf86, C17orf58, C19orf25, C19orf53, C1D, C1QBP, C1QTNF4, C6orf15, C9orf78, CA5A, CACNB3, CACTIN, CADM4, CAMLG, CAP1, CAPZB, CARS1, CBLL1, CBLN1, CBX1, CCAR1, CCDC137, CCDC144A, CCDC174, CCDC59, CCDC78, CCDC86, CCNA2, CCNB1, CCND1, CCNH, CCNK, CCNL1, CCP110, CCT2, CCT3, CCT4, CCT5, CCT6A, CCT7, CCT8, CD2BP2, CD8B, CDAN1, CDC123, CDC16, CDC20, CDC23, CDC26, CDC27, CDC37, CDC40, CDC42, CDC45, CDC5L, CDC6, CDC7, CDC73, CDCA5, CDCA8, CDIPT, CDK1, CDK11A, CDK2, CDK7, CDK9, CDT1, CEBPZ, CENATAC, CENPA, CENPC, CENPE, CENPH, CENPI, CENPK, CENPN, CENPT, CENPW, CEP131, CEP152, CEP192, CEP43, CEP68, CEP85, CEP97, CFAP20, CFDP1, CFL1, CHAF1A, CHAF1B, CHCHD1, CHCHD2, CHCHD4, CHD4, CHEK1, CHERP, CHLSN, CHMP1A, CHMP2A, CHMP3, CHMP4B, CHMP5, CHMP6, CHMP7, CHORDC1, CHTF18, CHTF8, CHTOP, CIAO1, CIAPIN1, CINP, CKAP5, CLASRP, CLK2, CLNS1A, CLP1, CLSPN, CLTC, CMPK1, CMTR1, CNIH4, CNN2, CNOT1, CNOT2, CNOT3, CNOT9, COA5, COA7, COASY, COG1, COG2, COG3, COG4, COG6, COG8, COPA, COPB1, COPB2, COPE, COPG1, COPS2, COPS3, COPS4, COPS5, COPS6, COPS8, COPZ1, COQ2, COQ4, COQ5, COX11, COX15, COX17, COX5A, COX5B, COX6A1, COX6C, COX7B, COX7C, COXFA4, CPAMD8, CPNE7, CPOX, CPSF1, CPSF2, CPSF3, CPSF4, CPSF6, CRCP, CRIPTO, CRKL, CRLS1, CRNKL1, CS, CSE1L, CSH2, CSNK1A1, CSNK2B, CSTF1, CSTF3, CTAGE9, CTBP2, CTCF, CTDP1, CTNNBL1, CTPS1, CTR9, CTU2, CUL1, CUL2, CUL3, CUL7, CWC22, CWC25, CWF19L2, CXXC1, CYC1, CYCS, CYFIP1, CYP2A13, CYP4F11, CYS1, DAD1, DAP3, DARS1, DBF4, DBR1, DCAF6, DCLRE1B, DCTN1, DCTN2, DCTN3, DCTN4, DCTN5, DCTN6, DDB1, DDN, DDOST, DDX1, DDX10, DDX11, DDX18, DDX19A, DDX19B, DDX20, DDX21, DDX23, DDX24, DDX27, DDX3X, DDX41, DDX42, DDX46, DDX47, DDX49, DDX5, DDX51, DDX52, DDX54, DDX55, DDX56, DDX59, DDX6, DENR, DERL2, DHDDS, DHFR, DHODH, DHPS, DHX15, DHX16, DHX33, DHX36, DHX37, DHX8, DHX9, DICER1, DIDO1, DIMT1, DIS3, DKC1, DMAP1, DMRTA2, DNAAF10, DNAJA1, DNAJA3, DNAJC11, DNAJC17, DNAJC8, DNAJC9, DNLZ, DNM1, DNM1L, DNM2, DNMT1, DNTTIP2, DOHH, DOLK, DONSON, DPAGT1, DPH1, DPH2, DPH3, DPH6, DPM2, DPPA2, DPY19L2, DR1, DRAP1, DRG1, DSN1, DTL, DTYMK, DUT, DUX4, DYNC1H1, DYNC1I2, DYNLL1, DYNLRB1, E2F6, E4F1, EARS2, EBNA1BP2, ECD, ECT2, EDC4, EEF1A1, EEF1B2, EEF1G, EEF2, EEF2KMT, EEFSEC, EFL1, EFTUD2, EGLN2, EIF1, EIF1AD, EIF1AX, EIF2B1, EIF2B2, EIF2B3, EIF2B4, EIF2B5, EIF2S1, EIF2S2, EIF2S3, EIF3A, EIF3B, EIF3CL, EIF3D, EIF3E, EIF3F, EIF3G, EIF3H, EIF3I, EIF3J, EIF3L, EIF3M, EIF4A1, EIF4A3, EIF4B, EIF4E, EIF4G1, EIF4G2, EIF5, EIF5A, EIF6, ELAC2, ELL, ELOB, ELOC, ELP2, ELP3, ELP5, ELP6, EMC1, EMC3, EMC4, EMC7, ENO1, EP400, EPOP, EPRS1, ERAL1, ERCC2, ERCC3, ERH, ESF1, ESPL1, ESPN, ETF1, EWSR1, EXOC1, EXOC2, EXOC3, EXOC4, EXOC5, EXOC7, EXOC8, EXOSC1, EXOSC10, EXOSC2, EXOSC3, EXOSC4, EXOSC5, EXOSC6, EXOSC7, EXOSC8, EXOSC9, FAF2, FAM133B, FAM229A, FAM32A, FAM50A, FARS2, FARSA, FARSB, FASTKD5, FAU, FBL, FBLIM1, FBXO5, FCF1, FDPS, FDXR, FEN1, FIP1L1, FNBP4, FNTA, FNTB, FOXD4, FOXL2, FTSJ3, FXN, GABPA, GAGE12J, GAK, GALP, GAPDH, GAR1, GBF1, GCN1, GEMIN4, GEMIN5, GEMIN6, GEMIN7, GEMIN8, GET1, GET3, GFER, GFM1, GGPS1, GGTLC2, GINS1, GINS2, GINS3, GINS4, GJA3, GLE1, GLI4, GLMN, GLRX5, GMPPB, GMPS, GNB1L, GNL2, GNL3, GNL3L, GNPNAT1, GOLGA6A, GOLGA8N, GOLGA8R, GON4L, GOSR2, GPKOW, GPN1, GPN2, GPN3, GPR61, GPS1, GRB2, GRPEL1, GRSF1, GRWD1, GSDMA, GSPT1, GTF2A1, GTF2A2, GTF2B, GTF2E1, GTF2E2, GTF2F1, GTF2F2, GTF2H1, GTF2H2, GTF2H3, GTF2H4, GTF3A, GTF3C1, GTF3C2, GTF3C3, GTF3C4, GTF3C5, GTF3C6, GTPBP4, GUK1, H2AC20, H2AC4, H2AX, H2AZ1, H2BC11, H2BC13, H2BC14, H2BC15, H2BC18, H2BC21, H2BC3, HAMP, HAPLN2, HARS1, HARS2, HAUS1, HAUS3, HAUS4, HAUS5, HAUS6, HAUS7, HAUS8, HCFC1, HCRTR1, HDAC3, HEATR1, HECTD1, HEMK2, HGS, HINFP, HIRA, HJURP, HMGA1, HMGB1, HMGCR, HMGCS1, HMGN2, HNRNPC, HNRNPH1, HNRNPK, HNRNPL, HNRNPM, HNRNPR, HNRNPU, HOXC10, HS6ST1, HSCB, HSD17B10, HSD17B12, HSF1, HSP90B1, HSPA14, HSPA5, HSPA9, HSPD1, HSPE1, HTATSF1, HUS1, HUWE1, HYOU1, HYPK, IARS1, IARS2, ICE1, ICE2, IFITM2, IFITM3, IGBP1, IK, ILF2, ILF3, IMP3, IMP4, IMPDH2, INCENP, ING3, INO80, INO80B, INTS1, INTS15, INTS2, INTS3, INTS4, INTS5, INTS6, INTS7, INTS8, INTS9, IPO11, IPO13, IPO7, IPO9, ISCA2, ISCU, ISG20L2, ISY1, JAZF1, JMJD6, KANSL1, KANSL2, KANSL3, KARS1, KAT5, KAT8, KATNB1, KCMF1, KCNA10, KDM2A, KDM8, KIAA1143, KIF11, KIF14, KIF18A, KIF18B, KIF20A, KIF23, KIF4A, KIN, KLC2, KLF7, KLHL11, KMT5A, KNL1, KPNA6, KPNB1, KRABD5, KRI1, KRR1, KRT10, KRT17, KRT8, KTI12, KXD1, LAMTOR2, LAMTOR3, LAMTOR4, LARS1, LARS2, LAS1L, LCE1E, LCN10, LENG8, LETM1, LIMS1, LIN52, LONP1, LPA, LRPPRC, LRR1, LRRC37A3, LRRC37B, LSG1, LSM10, LSM11, LSM2, LSM3, LSM4, LSM5, LSM6, LSM7, LSM8, LST1, LTB4R2, LTBP3, LTV1, LUC7L3, LURAP1, LYRM4, MAD2L1, MAD2L2, MAGOH, MAK16, MANF, MARS2, MASTL, MAT2A, MAU2, MAX, MBTPS1, MBTPS2, MCL1, MCM2, MCM3, MCM3AP, MCM4, MCM5, MCM6, MCM7, MCMBP, MCRS1, MDN1, MED1, MED10, MED11, MED12, MED14, MED17, MED18, MED20, MED21, MED22, MED26, MED27, MED28, MED29, MED30, MED31, MED4, MED6, MED7, MED8, MED9, MEPCE, METAP1, METAP2, METTL1, METTL14, METTL16, METTL17, METTL23, METTL3, MEX3A, MFAP1, MFN2, MICOS10, MIOS, MIPEP, MIS12, MIS18A, MIS18BP1, MKRN1, MLST8, MMGT1, MMS19, MMS22L, MNAT1, MOB4, MOCS3, MOG, MOK, MPHOSPH10, MRE11, MRGBP, MRPL1, MRPL10, MRPL12, MRPL13, MRPL14, MRPL15, MRPL16, MRPL17, MRPL18, MRPL19, MRPL2, MRPL20, MRPL21, MRPL22, MRPL24, MRPL27, MRPL28, MRPL3, MRPL32, MRPL33, MRPL34, MRPL35, MRPL36, MRPL38, MRPL39, MRPL4, MRPL41, MRPL43, MRPL44, MRPL45, MRPL49, MRPL50, MRPL51, MRPL53, MRPL54, MRPL55, MRPL57, MRPL9, MRPS10, MRPS11, MRPS12, MRPS14, MRPS16, MRPS18A, MRPS18B, MRPS2, MRPS21, MRPS22, MRPS23, MRPS24, MRPS25, MRPS26, MRPS27, MRPS28, MRPS31, MRPS34, MRPS35, MRPS5, MRPS6, MRPS7, MRPS9, MRTO4, MSRB1, MST1, MSTO1, MT2A, MTBP, MTG2, MTOR, MTPAP, MVD, MVK, MYBBP1A, MYBL2, MYC, MYCBP, MYO1H, MZF1, MZT1, NAA10, NAA15, NAA20, NAA25, NAA35, NAA50, NACA, NAE1, NAF1, NAGLU, NANOG, NAPA, NAPG, NARS1, NASP, NAT10, NBAS, NBEAL1, NBPF10, NBPF3, NCAPD2, NCAPD3, NCAPG, NCAPG2, NCAPH, NCAPH2, NCBP1, NCBP2, NCKAP1, NCOA4, NDC1, NDC80, NDOR1, NDUFA11, NDUFA2, NDUFA6, NDUFA8, NDUFAB1, NDUFAF3, NDUFAF7, NDUFAF8, NDUFB10, NDUFB3, NDUFB4, NDUFB6, NDUFB7, NDUFB8, NDUFS3, NDUFS5, NEDD1, NEDD8, NELFA, NELFB, NELFCD, NELFE, NEMF, NFATC2IP, NFKBIE, NFRKB, NFS1, NFYB, NFYC, NHLRC2, NHP2, NIFK, NIP7, NKAP, NLE1, NMD3, NMT1, NOB1, NOC2L, NOC3L, NOC4L, NOL10, NOL11, NOL12, NOL6, NOL7, NOL8, NOL9, NOLC1, NOM1, NOP10, NOP14, NOP16, NOP2, NOP56, NOP58, NOP9, NOPCHAP1, NOS1AP, NPAT, NPB, NPEPPS, NPIPA5, NPIPB6, NPLOC4, NPM1, NPM3, NR2C2AP, NRBP1, NRDE2, NRF1, NSA2, NSF, NSL1, NSMCE1, NSMCE2, NSMCE3, NSUN4, NUBP1, NUBP2, NUCLEOLIN, NUDC, NUDCD3, NUDT21, NUF2, NUFIP1, NUMA1, NUP107, NUP133, NUP153, NUP155, NUP160, NUP205, NUP214, NUP35, NUP43, NUP54, NUP62, NUP85, NUP88, NUP93, NUP98, NUS1, NUTF2, NVL, NXF1, OGFOD1, OGT, OIP5, OLFML3, OPA1, OR1D2, OR1E2, OR2T29, OR2T5, OR4K1, OR4N2, OR7A10, OR7A17, ORC1, ORC3, ORC4, ORC5, ORC6, OSGEP, OSTC, OTOP1, OTX1, OVCA2, PABPC1, PABPN1, PAF1, PAFAH1B1, PAK1IP1, PALB2, PAM16, PARN, PARS2, PAXBP1, PC, PCBP1, PCBP2, PCF11, PCID2, PCNA, PCNX3, PDAP1, PDCD11, PDCD2, PDCD5, PDCD6, PDCD6IP, PDCD7, PDPK1, PDRG1, PEF1, PELO, PELP1, PES1, PET117, PEX1, PFDN1, PFDN2, PFDN4, PFDN5, PFDN6, PFN1, PGAM1, PGD, PGK1, PGPEP1, PGS1, PHAX, PHB1, PHB2, PHF12, PHF5A, PI4KA, PIGH, PIK3C3, PIK3R4, PKM, PKMYT1, PLA2G10, PLEKHN1, PLK1, PLK4, PLRG1, PMF1, PMPCA, PMPCB, PNISR, PNKP, PNN, PNO1, PNPT1, POGZ, POLA1, POLA2, POLD1, POLD2, POLD3, POLE, POLE2, POLG2, POLR1A, POLR1B, POLR1C, POLR1E, POLR1F, POLR1G, POLR1H, POLR2B, POLR2C, POLR2D, POLR2E, POLR2F, POLR2G, POLR2H, POLR2I, POLR2K, POLR2L, POLR3A, POLR3B, POLR3C, POLR3D, POLR3E, POLR3F, POLR3H, POLR3K, POLRMT, POP1, POP4, POP5, POP7, POT1, POTEG, POTEI, POU5F1B, PPA1, PPA2, PPARGC1B, PPIA, PPIE, PPIH, PPIL1, PPIL2, PPIL4, PPP1CA, PPP1CB, PPP1R10, PPP1R11, PPP1R12A, PPP1R15B, PPP1R2, PPP1R7, PPP1R8, PPP2CA, PPP2R1A, PPP2R3C, PPP4C, PPP4R2, PPP6C, PPRC1, PPWD1, PPY, PRAMEF18, PRC1, PRDM10, PREB, PRELID1, PRELID3B, PRIM1, PRKRA, PRKRIP1, PRMT1, PRMT5, PRODH, PRORP, PRP4K, PRPF18, PRPF19, PRPF3, PRPF31, PRPF38A, PRPF38B, PRPF4, PRPF40A, PRPF6, PRPF8, PRRC2A, PRSS50, PSAT1, PSMA1, PSMA2, PSMA3, PSMA4, PSMA5, PSMA6, PSMA7, PSMB1, PSMB2, PSMB3, PSMB4, PSMB5, PSMB6, PSMB7, PSMC1, PSMC2, PSMC3, PSMC4, PSMC5, PSMC6, PSMD1, PSMD11, PSMD12, PSMD13, PSMD14, PSMD2, PSMD3, PSMD4, PSMD6, PSMD7, PSMD8, PSMD9, PSME1, PSME2, PSMG1, PSMG2, PSMG3, PSMG4, PSTK, PTBP1, PTCD1, PTCD3, PTK2, PTMA, PTPA, PTPMT1, PTPN23, PUF60, PWP1, PWP2, PYM1, PYROXD1, QRSL1, RAB18, RAB6A, RABGGTA, RABGGTB, RAC1, RAC3, RACGAP1, RACK1, RAD17, RAD21, RAD51, RAD51C, RAD51D, RAD9A, RAE1, RAN, RANBP2, RANGAP1, RARS1, RARS2, RBBP4, RBBP5, RBBP6, RBBP8, RBM10, RBM14, RBM17, RBM19, RBM22, RBM25, RBM28, RBM39, RBM4, RBM42, RBM48, RBM8A, RBMX, RBMX2, RBMXL1, RBX1, RCC1, RCC1L, RCL1, RCOR1, REV3L, REXO2, RFC1, RFC2, RFC3, RFC4, RFC5, RFFL, RFT1, RGP1, RHOQ, RHPN1, RIC1, RINT1, RIOK1, RIOK2, RMI1, RMP64, RNF113A, RNF123, RNF14, RNF168, RNF20, RNF4, RNF40, RNF8, RNGTT, RNMT, RNPC3, RNPS1, ROMO1, RPA1, RPA2, RPA3, RPAIN, RPAP1, RPAP2, RPAP3, RPE, RPF1, RPF2, RPL10, RPL10A, RPL11, RPL12, RPL13, RPL13A, RPL14, RPL15, RPL17, RPL18, RPL18A, RPL19, RPL23, RPL23A, RPL24, RPL26, RPL27, RPL27A, RPL28, RPL29, RPL3, RPL30, RPL31, RPL32, RPL34, RPL35, RPL36, RPL36A, RPL36AL, RPL37, RPL37A, RPL38, RPL39, RPL4, RPL41, RPL5, RPL6, RPL7, RPL7A, RPL7L1, RPL8, RPL9, RPLP0, RPLP1, RPLP2, RPN1, RPN2, RPP14, RPP21, RPP30, RPP38, RPP40, RPS11, RPS12, RPS13, RPS14, RPS15, RPS15A, RPS16, RPS17, RPS18, RPS19, RPS19BP1, RPS2, RPS20, RPS21, RPS23, RPS24, RPS25, RPS27, RPS27A, RPS28, RPS29, RPS3, RPS3A, RPS4X, RPS5, RPS6, RPS7, RPS8, RPS9, RPSA, RPTOR, RPUSD3, RPUSD4, RRM1, RRM2, RRN3, RRP1, RRP12, RRP15, RRP7A, RRP9, RRS1, RSL1D1, RSL24D1, RSRC2, RTCB, RTEL1, RTF1, RTTN, RUVBL1, RUVBL2, SACM1L, SAE1, SAMM50, SAP130, SAP18, SAP30BP, SARNP, SARS2, SART1, SART3, SASS6, SBDS, SBNO1, SCAP, SCFD1, SDAD1, SDC1, SDE2, SDHA, SDHAF2, SDHC, SDHD, SEC13, SEC16A, SEC61A1, SEC61B, SEC61G, SEC62, SEC63, SEH1L, SEM1, SENP6, SEPHS2, SEPSECS, SERBP1, SET, SETD1A, SETD2, SETDB1, SF1, SF3A1, SF3A2, SF3A3, SF3B1, SF3B2, SF3B3, SF3B4, SF3B5, SF3B6, SFPQ, SFSWAP, SGF29, SGO1, SGPP1, SHQ1, SIN3A, SKA1, SKA3, SKIC8, SKP1, SKP2, SLBP, SLC16A5, SLC1A5, SLC25A10, SLC25A26, SLC25A3, SLC35B1, SLC35G6, SLC39A10, SLC39A7, SLC4A5, SLC7A5, SLC7A6OS, SLC9B1, SLU7, SLX9, SMAGP, SMARCB1, SMARCE1, SMC1A, SMC2, SMC3, SMC4, SMC5, SMC6, SMG1, SMG5, SMG6, SMNDC1, SMU1, SMUG1, SNAPC1, SNAPC2, SNAPC3, SNAPC4, SNAPC5, SNF8, SNIP1, SNRNP200, SNRNP25, SNRNP27, SNRNP35, SNRNP40, SNRNP48, SNRNP70, SNRPA1, SNRPB, SNRPC, SNRPD1, SNRPD2, SNRPD3, SNRPE, SNRPF, SNRPG, SNU13, SNUPN, SNW1, SOD1, SOD2, SON, SP2, SPATA31A6, SPC24, SPC25, SPCS2, SPCS3, SPDL1, SPDYE1, SPOUT1, SPRTN, SPTLC1, SPTSSA, SRBD1, SRCAP, SRF, SRFBP1, SRP14, SRP19, SRP54, SRP68, SRP72, SRP9, SRPRA, SRPRB, SRRM1, SRRM2, SRRT, SRSF1, SRSF10, SRSF11, SRSF2, SRSF3, SRSF6, SRSF7, SS18L2, SSBP1, SSBP3, SSRP1, SSU72, STARD7, STAT5A, STIL, STN1, STRAP, STRIP1, STX18, STX5, SUGP1, SUGT1, SUMO2, SUPT16H, SUPT4H1, SUPT5H, SUPT6H, SUPV3L1, SURF6, SYF2, SYMPK, SYS1, TACC3, TADA2A, TADA3, TAF1, TAF10, TAF12, TAF1B, TAF1C, TAF1D, TAF2, TAF5, TAF6, TAF7, TAF8, TAMM41, TANGO6, TARDBP, TARS1, TARS2, TBC1D28, TBC1D3B, TBCA, TBCB, TBCC, TBCD, TBCE, TBL3, TBP, TCEAL9, TCERG1, TCOF1, TCP1, TEAD3, TEFM, TEKT2, TELO2, TEN1, TEPSIN, TERF1, TERF2, TEX10, TFAM, TFB2M, TFDP1, TFIP11, TFRC, TGS1, THAP1, THAP11, THAP12, THG1L, THOC1, THOC2, THOC3, THOC5, THOC6, THOC7, TICRR, TIGD1, TIMCC, TIMELESS, TIMM10, TIMM13, TIMM22, TIMM23, TIMM29, TIMM44, TIMM8A, TIMM9, TINF2, TIPIN, TKT, TLCD1, TLN1, TM7SF2, TMA16, TMED2, TMEM127, TMEM240, TMEM258, TMSB10, TMX2, TNNT2, TNPO3, TOE1, TOMM20, TOMM22, TOMM40, TONSL, TOP1, TOP2A, TOP3A, TOPBP1, TOR2A, TP53RK, TPI1, TPM4, TPR, TPRKB, TPT1, TPX2, TRA2B, TRAIP, TRAPPC1, TRAPPC11, TRAPPC3, TRAPPC4, TRAPPC5, TRAPPC8, TREML2, TRIAP1, TRMT10C, TRMT112, TRMT5, TRMT6, TRNP1, TRNT1, TRPM7, TRRAP, TSEN2, TSEN34, TSEN54, TSFM, TSG101, TSPYL5, TSR1, TSR2, TTC1, TTC27, TTC4, TTF2, TTI1, TTI2, TTK, TUBA1B, TUBA1C, TUBB, TUBD1, TUBE1, TUBG1, TUBGCP2, TUBGCP3, TUBGCP4, TUBGCP5, TUBGCP6, TUT1, TWF1, TWNK, TXN, TXNL4A, TXNL4B, U2AF2, U2SURP, UBA1, UBA2, UBA3, UBA5, UBA52, UBAP1, UBC, UBE2D3, UBE2H, UBE2I, UBE2L3, UBE2M, UBE2N, UBE2Z, UBL5, UBQLN4, UBR4, UBR5, UBTF, UFL1, UFM1, UNC45A, UNC50, UPF1, UPF2, UPF3A, UQCC2, UQCRB, UQCRC1, UQCRC2, UQCRFS1, UQCRH, UQCRQ, URB1, URB2, URI1, URM1, UROD, USF2, USP10, USP17L5, USP19, USP36, USP37, USP39, USP5, USP7, USP8, USP9X, USPL1, UTP11, UTP15, UTP18, UTP20, UTP23, UTP3, UTP4, UTP6, UXS1, UXT, VARS1, VARS2, VBP1, VCP, VDAC1, VEZT, VHL, VMA12, VMA22, VMP1, VPS13D, VPS18, VPS25, VPS28, VPS29, VPS33A, VPS35, VPS37A, VPS37C, VPS41, VPS51, VPS72, WAC, WARS1, WBP1, WBP11, WBP1L, WDHD1, WDR1, WDR12, WDR18, WDR24, WDR25, WDR26, WDR3, WDR33, WDR4, WDR43, WDR46, WDR5, WDR54, WDR55, WDR7, WDR70, WDR74, WDR75, WDR77, WDR82, WDR83, WDR83OS, WDTC1, WEE1, WNK1, WTAP, XAB2, XPO1, XPO5, XRCC1, XRCC2, XRCC3, XRCC5, XRCC6, XRN1, XRN2, YARS1, YARS2, YBX1, YEATS2, YEATS4, YJEFN3, YJU2B, YKT6, YPEL1, YPEL5, YRDC, YTHDC1, YY1, ZBTB11, ZBTB17, ZBTB35, ZC3H18, ZC3H8, ZCCHC9, ZCRB1, ZFC3H1, ZFP69B, ZMAT2, ZMAT5, ZNF133, ZNF207, ZNF236, ZNF24, ZNF253, ZNF284, ZNF317, ZNF335, ZNF407, ZNF468, ZNF492, ZNF506, ZNF559, ZNF574, ZNF658, ZNF674, ZNF676, ZNF687, ZNF763, ZNF830, ZNG1B, ZNG1E, ZNHIT2, ZNHIT3, ZNHIT6, ZPR1, ZRANB2, ZRSR2, ZW10, ZWINT
Column: pone.0296029.s012.xlsx-mRNA_to_CRISPR_Correlation-HugoSymbol
Caption: cell fitness and may contribute to the development or progression of specific cancer types (**S2 File**)  Correlation scores between mRNA expression and gene dependency scores, related to Fig 4.(XLSX)  Click here for additional data file

Genes (632): ABHD14B, ABHD15, ABTB3, ACBD7, ACTL9, ACTMAP, ACTR3C, ADAM30, ADAT3, ADISSP, AKR7L, ALLC, ALPK3, AMIGO3, AMMECR1L, ANKIB1, ANKRD13B, ANKRD13D, ANKRD34A, ANKRD39, AP4E1, ARGFX, ARHGAP23, ARHGEF35, ARHGEF37, ARL16, ARL6IP6, ARMC2, ARMC6, ARMCX5, ARPC5L, ASB1, ASB6, ASB8, ASPHD1, ATP1B4, ATP8B3, ATRNL1, ATXN7L3B, BBLN, BEND5, BET1, BTBD19, C10orf105, C10orf88, C10orf95, C11orf24, C11orf42, C12orf56, C12orf76, C14orf93, C16orf54, C16orf86, C17orf100, C18orf21, C1QL1, C1QL2, C1orf105, C1orf115, C1orf122, C1orf159, C1orf162, C1orf174, C1orf50, C1orf52, C1orf74, C22orf31, C2orf66, C2orf68, C3orf70, C4orf46, C4orf50, C5orf34, C6orf118, C6orf141, C6orf15, C6orf47, C7orf25, C9orf40, C9orf50, C9orf57, CAPS2, CAPSL, CCDC121, CCDC137, CCDC138, CCDC14, CCDC142, CCDC146, CCDC15, CCDC150, CCDC152, CCDC159, CCDC160, CCDC17, CCDC18, CCDC28A, CCDC73, CCDC77, CCDC83, CCDC97, CCNI2, CD164L2, CD200R1L, CDC42SE1, CDHR4, CENATAC, CEP15, CEP76, CERCAM, CFAP263, CFC1B, CGB1, CGB2, CHIC1, CHSY3, CIMIP6, CIROZ, CLUL1, COL20A1, COMMD9, CPN2, CPSF4L, CREG2, CRIP3, CRYGA, CT47B1, CTAGE9, CTRB2, CTXN1, CXorf58, CYB561D1, CYB5R5, CYS1, DBNDD2, DCAF15, DCTN6, DEFB125, DEMA1, DHX40, DHX57, DIPK1A, DIPK1B, DIPK2B, DMXL1, DNAAF9, DNAH6, DNAH9, DNAI7, DNAJC16, DNHD1, DOLPP1, DPM2, DRC11, DUXA, DYNLT2, EFCAB7, EID3, EIF4E1B, EIF5AL1, ELAPOR2, EML6, FABP12, FAM114A2, FAM124B, FAM153A, FAM167B, FAM168B, FAM171A1, FAM171A2, FAM174A, FAM178B, FAM199X, FAM24B, FAM43B, FAM47B, FAM76A, FAM76B, FAM78B, FAM9A, FAM9B, FBRSL1, FBXL12, FBXL18, FBXO16, FBXO33, FBXO46, FBXW10B, FBXW9, FCGR2C, FERRY3, FGD2, FHIP1A, FIRRM, FITM2, FNDC8, GAL3ST2, GARIN2, GARIN5A, GARIN5B, GARNL3, GFOD2, GJD4, GLB1L2, GLB1L3, GLIPR1L2, GLOD5, GNG10, GNG8, GOLGA6A, GOLGA6D, GOLGA7B, GOT1L1, GPATCH2, GPATCH4, GPATCH8, GPR137C, GPR150, GPR153, GPR179, GRAMD1C, GXYLT1, H1-6, H2AC14, H2BC13, H2BC14, HAPSTR1, HHIPL2, HIRIP3, HMGXB3, HNRNPA1L2, HOATZ, HS6ST3, HUS1B, IFFO2, IFI27L2, IGDCC3, IMP4, INTS7, IQUB, ISG20L2, KBTBD2, KBTBD4, KCNK7, KCTD19, KHNYN, KIAA0232, KIAA1143, KIAA1191, KLHDC8A, KLHL17, KLHL28, KLHL4, KLHL5, KNCN, KNDC1, KRABD5, KRT36, KRTDAP, LAGE3, LANCL3, LCN12, LDAF1, LENG9, LEPROTL1, LIX1L, LONRF1, LPCAT4, LRIT2, LRRC17, LRRC18, LRRC23, LRRC24, LRRC36, LRRC39, LRRC42, LRRC45, LRRC57, LRRC61, LRRN4CL, LY6G5B, LYG1, LYPD6B, LYSMD1, LYSMD3, LYZL2, LZIC, MAB21L4, MAGEB10, MAGEB18, MAGIX, MANEAL, MANSC1, MAP1LC3B2, MAP6D1, MAP7D1, MATCAP2, MBLAC2, MDH1B, MED12L, METTL2A, METTL8, MORN4, MOSPD1, MRPL14, MRPL30, MRPL9, MRPS14, MRPS18C, MRPS25, MS4A14, MS4A7, MTMR10, MTMR11, MYADML2, N4BP3, NACAD, NBPF1, NBPF14, NCKAP5L, NEBL, NICN1, NIPAL2, NKG7, NKPD1, NLRP8, NOL10, NRIP3, NRN1L, NSMCE1, NSMCE4A, NSUN7, NTN5, NUDCD2, NUDT19, NUDT7, NUP210L, NXT2, OBP2B, ODAD4, OR10G7, OR10G8, OR10G9, OR10H2, OR11H12, OR11L1, OR14C36, OR14I1, OR1A2, OR1J1, OR1J4, OR1N1, OR2A5, OR2A7, OR2B2, OR2L2, OR4K14, OR4X1, OR52A1, OR52N1, OR52R1, OR5K4, OR6C1, OR6C2, OR6C3, OR6C6, OR6C74, OR6C75, OR6S1, OR6X1, OR7A5, PACC1, PCDHA11, PCDHB11, PCDHGA9, PCDHGB7, PCMTD2, PCP4L1, PGBD5, PGCKA1, PLA2G12B, PLCXD1, PLCXD3, PLEKHJ1, PLEKHO2, PLSCR5, PNLIPRP3, POLR1F, PPIAL4C, PPP1R3D, PRB4, PRRC1, PSG7, PTAR1, PTCD2, PTPDC1, PWWP2A, QRICH2, QSER1, QTGAL, R3HDM1, R3HDML, RAB42, RAD51AP2, RAI2, RALGAPA2, RAPGEFL1, RBM34, RBM41, RBM42, REXO1, RHBDL3, RIBC1, RIBC2, RIMOC1, RNF113B, RNF122, RNF148, RNF151, RNF214, RNF44, RNFT1, RPF1, RPS6KC1, RPUSD2, RRM2, RRP15, RSPH6A, RUMY2, RUMY4, S1PR3, SACK1E, SAMD1, SAMD13, SAP130, SASH3, SATL1, SBK2, SCML4, SEC61A2, SEL1L2, SFT2D2, SFT2D3, SHISA4, SHROOM1, SIRAL1, SIRPB2, SLC25A30, SLC25A44, SLC25A45, SLC35A4, SLC35F5, SLC41A3, SLFNL1, SLITRK4, SNAPC2, SNN, SP5, SP9, SPAG17, SPANXN5, SPATA21, SPEF1, SPEF2, SPINK2, SPNS3, SPRR2G, SPRYD3, SPRYD4, SRL, SSBP4, ST8SIA5, STK11IP, SURF2, SVOPL, SYCE1L, SYNGR4, TAF1D, TATDN3, TBC1D19, TBC1D28, TBC1D3H, TBC1D8B, TBC1D9B, TBCEL, TCEAL4, TCEAL8, TCP11L2, TDRD12, TEX10, THAP10, THAP6, TIGD1, TIGD4, TIGD6, TIMCC, TIMM13, TLCD1, TLCD3A, TM4SF19, TMC4, TMCC2, TMED4, TMED7, TMEM106C, TMEM120B, TMEM128, TMEM140, TMEM143, TMEM144, TMEM150C, TMEM167A, TMEM169, TMEM183A, TMEM198, TMEM213, TMEM232, TMEM50A, TMEM53, TMEM54, TMEM61, TMEM63C, TMEM65, TMEM68, TMEM80, TMEM81, TMEM89, TMEM92, TMPPE, TMPRSS7, TMSB15B, TNRC18, TOMM5, TPPP2, TRABD, TRANK1, TSPAN10, TSSC4, TTC32, TTC38, TTC39A, TTLL11, TYW3, UNC93A, UTP14C, VCF2, VPS35L, WDR17, WDR24, WDR38, WDR44, WDR55, WDR59, WDR5B, WDR7, WFDC8, XTBD1, YJEFN3, YRDC, ZBED4, ZBTB34, ZBTB37, ZBTB8A, ZC3H6, ZC3HAV1L, ZCWPW2, ZDHHC12, ZDHHC18, ZDHHC22, ZFP14, ZFP2, ZKSCAN2, ZMAT1, ZMYND12, ZMYND19, ZNF142, ZNF19, ZNF195, ZNF280A, ZNF282, ZNF287, ZNF343, ZNF345, ZNF354C, ZNF385D, ZNF415, ZNF428, ZNF429, ZNF438, ZNF440, ZNF48, ZNF483, ZNF487, ZNF488, ZNF491, ZNF511, ZNF528, ZNF560, ZNF571, ZNF605, ZNF606, ZNF607, ZNF618, ZNF648, ZNF654, ZNF664, ZNF672, ZNF676, ZNF688, ZNF695, ZNF70, ZNF706, ZNF737, ZNF738, ZNF747, ZNF764, ZNF774, ZNF778, ZNF780B, ZNF785, ZNF787, ZNF790, ZNF800, ZNF835, ZNF836, ZNF879, ZNFX1, ZNG1B, ZNG1F, ZSCAN10, ZSWIM1, ZXDB
Column: pone.0296029.s014.xlsx-OS-Adenoid_cystic_carcinoma-Gene
Caption: genes in patients with tumours expressing low-mRNA transcripts of a specific dark gene (see **S4 File**)  Survival analysis based on mRNA expression levels of dark genes in cancer.The spreadsheet contains the following results/datasets according to the sheet name. OS-mRNA Across Cancer Types: Overall survival analysis between patients’ tumours with high and low expression of a particular dark gene calculated using the Log-rank test. DFS-mRNA Across Cancer Types: Disease free survival analysis between patients’ tumours with high and low expression of a particular dark gene calculated using the Log-rank test. The rest of the sheets contain overall survival analysis on the association between the mRNA expression levels of specific dark genes in each cancer type.(XLSX)  Click here for additional data file

Genes (287): ABHD1, ABHD14A, ABHD8, ACTRT2, AGBL1, AMZ1, ASB8, ATP13A4, ATXN7L3B, BEND5, C10orf67, C11orf21, C16orf54, C19orf47, C1orf53, C2CD2, C5orf24, C6orf120, C8orf33, C8orf58, C9orf152, CAPS2, CATSPERG, CCDC106, CCDC157, CCDC17, CCDC24, CCDC69, CCDC74A, CCDC74B, CCDC85B, CCNI2, CCNJL, CDHR4, CDRT4, CFAP184, CFAP276, CHCT1, CIBAR2, CIMAP1C, CIMIP1, CIROZ, CLDN25, CLEC3A, CSNK1A1L, CXorf65, DCAF12L2, DEFB136, DHRS12, DIP2B, DLEU7, DMRTC2, DNAI7, DTHD1, DUSP21, DZIP1L, FAM131C, FAM149A, FAM184B, FAM199X, FAM81B, FBXL18, FBXO33, FCF1, FER1L5, FHAD1, FOXD4L6, GARIN6, GLTPD2, GOLGA8B, GPR150, GPR153, GPR25, GPRASP3, GSTT2, HHIPL2, HHLA1, HINT3, HMSD, HNRNPA1L2, IFI27L1, IFI27L2, IGSF9B, IL40, ITPRIPL1, JRKL, JSRP1, KIAA1755, KIR2DS4, LEPROTL1, LHFPL7, LONRF3, LRRC14B, LRRC2, LRRC30, LRRC58, LYLDT1, LYSMD2, MANSC1, MBLAC1, MFAP3L, MORN3, MOSPD1, MRGPRG, MRO, MRPL23, MRPL30, MRPL35, MRPS35, MTRES1, MYPOP, NACAD, NFXL1, NKG7, NOL10, NOMO2, NOTO, NRK, NUP210L, NUP62CL, NXNL2, OR10G9, OR10R2, OR13C5, OR13C8, OR1S2, OR2B11, OR4A15, OR4D1, OR4D5, OR4K2, OR51F1, OR52B6, OR52E6, OR52K1, OR5B3, OR5H1, OR5H6, OR5I1, OR5T3, OR6B3, OR6C4, OR7A17, OR7A5, OR7C1, OR7D2, OR8A1, OR8B4, OR8J3, OR9I1, OVCH1, PCDHA4, PCDHA8, PCDHB13, PCDHB16, PCDHB2, PCDHB8, PCDHGA1, PCDHGA2, PCDHGB3, PCDHGC5, PCP2, PHYHIPL, PKHD1L1, PLBD1, PPP1R3D, PRB3, PRB4, PRCD, PRRC1, PUS7L, PWWP2A, RAPGEFL1, RBM12B, RBM41, RBMY1E, RFNG, RHBDL1, RIMBP2, RNF166, RNF215, RPS6KC1, RRP15, RSPRY1, RWDD2A, SATL1, SCML4, SECISBP2L, SERTAD4, SEZ6, SIPA1L1, SLC22A25, SLC45A1, SLC5A12, SLC67A2, SMR3B, SNTN, SPANXN5, SPATA3, SPHKAP, SPINK8, SPOPL, SPRING1, SPRYD3, SUSD3, TADA1, TAF1D, TBC1D8B, TBCEL, THAP6, THAP8, TM2D2, TMC7, TMEM120A, TMEM132C, TMEM160, TMEM164, TMEM185B, TMEM215, TMEM229B, TMEM25, TMEM31, TMEM71, TMPRSS11B, TRIM42, TRIM67, TRMT2B, TSLIG3B, TTC21A, TTC24, TTC36, UNC93A, VCF2, VCX2, VMA21, VWA5B2, WDR25, WDR38, XG, XKR7, YIPF6, ZBBX, ZBED2, ZBTB39, ZFP30, ZGLP1, ZMAT5, ZNF155, ZNF250, ZNF254, ZNF276, ZNF28, ZNF319, ZNF347, ZNF358, ZNF394, ZNF446, ZNF449, ZNF480, ZNF485, ZNF486, ZNF490, ZNF501, ZNF552, ZNF556, ZNF557, ZNF579, ZNF581, ZNF611, ZNF623, ZNF629, ZNF674, ZNF75D, ZNF765, ZNF766, ZNF789, ZNF791, ZNF80, ZNF808, ZNF813, ZNF831, ZNF836, ZNF845, ZNF862, ZSCAN18, ZSCAN22, ZSWIM3
Column: pone.0296029.s014.xlsx-OS-Breast_Cancer-Gene

Genes (294): ABHD14B, ABTB2, ADIG, AMMECR1L, ANKRD7, ANKRD9, ANTXRL, APCDD1L, ARHGAP23, ARHGEF33, ARMC7, ASAH2B, ASCL4, BBLN, BRME1, BTBD19, C11orf16, C11orf21, C11orf86, C15orf62, C17orf78, C18orf21, C19orf18, C19orf25, C1orf162, C1orf53, C1orf74, C20orf144, C2orf68, C3orf70, C7orf25, C8orf33, CAPN14, CAPSL, CCDC116, CCDC12, CCDC144A, CCDC159, CCDC27, CCDC28A, CCDC60, CCDC61, CCDC83, CD200R1L, CEACAM21, CERCAM, CLXN, COMMD2, CREG2, CTAGE6, CTAGE9, CWH43, CXorf65, DCAF4L1, DCAF8L1, DDTL, DHRS13, DHRS7C, DHX37, DIPK1B, DUXA, DYTN, EML6, ENDOD1, ENTREP2, EOLA2, FAHD2A, FAM171B, FAM180B, FAM181B, FAM184A, FAM24A, FAM53A, FAM78A, FAM81A, FBXO30, FGD2, FHAD1, FITM1, FOXD4L3, FOXRED2, FSD1L, GARIN5B, GOLGA7B, GPR20, GRAPL, GREB1L, GRTP1, GTF3C3, GTSF1L, H2BC17, HDHD3, HHIPL2, HINT3, IER5L, INO80E, IQCC, IQCF3, IQCH, IRGQ, ISM2, ISY1, KANK3, KHNYN, KIAA1671, KIAA1755, KLHDC8A, LAGE3, LCN9, LGALS9C, LRRC27, LRRC30, LYSMD4, MACF1, MAGEB18, MDN1, MFAP3, MORN2, MRFAP1L1, MRPL20, MRPL43, MRPL54, MRPS11, MRPS18C, MS4A13, MS4A15, MTHFSD, MTMR11, MUSTN1, MYOZ3, N4BP2L1, NCKAP5L, NHSL3, NIBAN3, NICOL1, NIPAL1, NKG7, NUP62CL, OPALIN, OR10G4, OR11H1, OR13C5, OR14I1, OR1B1, OR1G1, OR1N2, OR2A5, OR2AG2, OR4A15, OR4L1, OR51B5, OR6C74, OR6C75, OR7A10, OR7E24, OR8D4, OTOP3, PABPC4L, PAGE2, PCDHA11, PCDHA8, PCDHB11, PCDHGA10, PCDHGA11, PCDHGA5, PCDHGA6, PCDHGA7, PCDHGA8, PCDHGB3, PCDHGC4, PCP2, PCYOX1L, PDIK1L, PHTF2, PIH1D2, PLCXD3, PLEKHG7, PNLIPRP1, POTEC, POU2AF2, PPM1N, PRR22, PSMA8, R3HDML, RAD21L1, RAD9B, RAPGEFL1, RASL10B, RGPD3, RIBC1, RIBC2, RNF130, RNF166, RNFT2, RPL7L1, RSPH3, RSPRY1, SASH3, SBK2, SCML1, SFT2D1, SH2D6, SH2D7, SHISA4, SIRAL2, SLC25A35, SLC33A2, SLC35A4, SLC35F5, SLC45A1, SLC6A16, SLFN13, SMIM43, SNRNP25, SPEF1, SPINT3, SPMIP5, SS18L2, SUSD5, SYCP2L, TASL, TATDN3, TCEAL8, TEX13A, TIGD7, TIMM17B, TLCD5, TM9SF1, TMED4, TMED8, TMEM116, TMEM184C, TMEM233, TMEM54, TMEM87A, TMEM87B, TOMM20L, TSLIG3B, TSPAN11, TTC16, TTC17, TTC21A, TTC24, TTC32, TTC9C, UBE2NL, VCF2, VMA21, VWA5B1, VWDE, WDR27, ZBED11, ZBED8L, ZBTB41, ZDHHC18, ZDHHC4, ZFP41, ZFR2, ZGLP1, ZNF101, ZNF134, ZNF18, ZNF212, ZNF229, ZNF256, ZNF285, ZNF317, ZNF32, ZNF334, ZNF419, ZNF440, ZNF490, ZNF525, ZNF541, ZNF549, ZNF554, ZNF557, ZNF57, ZNF623, ZNF641, ZNF688, ZNF696, ZNF700, ZNF709, ZNF716, ZNF717, ZNF773, ZNF776, ZNF787, ZNF80, ZNF813, ZNF827, ZNF831, ZNF879
Column: pone.0296029.s014.xlsx-OS-Cervical_Squamous_CellCarci-Gene

Paper: PMC10732413 (part 3 of 6)
